Gene lists read by software from the paper's tables and supplementary files (Rummagene). Names were converted to human gene symbols, whatever the organism studied; row order is not kept.

Genes (43): AARS1, ACOX1, ALDH2, ARHGEF1, ARHGEF2, ASNS, ATF4, CARS1, CCL20, CTNNA1, CXCL8, EIF3C, EPSTI1, FLYWCH1, GCNT3, GFPT1, GSN, HEY1, IL20RB, KIFAP3, MVP, NFIL3, NIBAN1, NR4A2, OR2A1, PAPSS1, PCK2, PHGDH, PRDM13, PREPL, PSAT1, SESN2, SLC7A11, SP100, STC2, TARS1, TNFAIP3, TRIB3, TSC22D3, TTC27, ULBP1, UPP1, VPS8
Column: gks762.nxml--Gene
Caption: that were upregulated more than 2-fold in the polysomal fraction of eRF3a-depleted cells (see **Table 3**)  Genes differentiality expressed following eRF3a depletion, polysomes, top50DDIT4, REDD1C9ORF150SESN2PCK2TSC22D3ASNSIL8CCL20TRIB3PRDM13PHGDHUPP1DDIT3, CHOPNR4A2GFPT1EIF3CGCNT3STC2TARSOR2A1PREPLSARSALDH2MVPARHGEF1CARSMARSIL20RBGSNNFIL3SLC7A11LOC728689OR2A9PACOX1TNFAIP3ULBP1EPSTI1KIFAP3AARSFLYWCH1HEY1PAPSS1TTC27FAM129ACTNNA1VPS8SP100PSAT1ARHGEF2ATF4GSPT1, eRF3a

Paper: PMC3479206
